Paper: PMC11758009
Gene lists read by software from the paper's tables and supplementary files (Rummagene). Names were converted to human gene symbols, whatever the organism studied; row order is not kept.

Column: 41598_2025_87522_MOESM1_ESM.pdf-2-Unnamed_0
Genes (19): SLC38A2 SLC7A8 SLC6A14 SLC38A1 SLC16A10 SLC6A19 SLC43A1 SLC7A7 SLC43A2 SLC7A6 SLC1A4 CLTRN SLC3A1 SLC38A3 SLC38A4 SLC7A5 SLC38A5 SLC3A2 SLC1A5

Column: 41598_2025_87522_MOESM1_ESM.pdf-2-Unnamed_1
Genes (11): SLC7A6 SLC1A4 SLC43A2 SLC1A5 SLC38A1 SLC38A2 SLC6A19 SLC38A5 SLC38A4 LAT2 SLC38A3
